Paper: PMC11203245
Source: Rummagene, which extracts columns of genes from supplementary tables. Genes are given as human symbols even where the study used another organism, and not in the table's order.

Column: epigenomes-08-00022.nxml-Table_2-Genes
Genes (5): DNMT1, TET2, DNMT3A, TET1, MBD1
